Source: Rummagene, which extracts columns of genes from supplementary tables. Genes are given as human symbols even where the study used another organism, and not in the table's order.

Genes (10): KIT, CD5, CD34, ITGB2, CR2, PTPRC, CD4, CD14, CD8A, CD44
Column: vetsci-08-00317.nxml--MoAb
Caption: needle aspirates of nodules was performed and the antibodies panel used is summarized in **Table 1**  Flow cytometry antibodies used to identify cell surface antigens (CD = cluster of differentiation), with their cell type expressions, results and sources, in a case of cutaneous non epitheliotropic B-cell lymphoma (CNEBL) vs. multiple cutaneous plasmacytosis (CP) in a dog. MoAb = monoclonal antibody, Ab = antibodyCD3CD4CD5CD8CD11bCD11dCD14CD18CD21CD34CD44CD45CD79bCD117IgE

Paper: PMC8707514
